Paper: PMC7597536
Source: Rummagene, which extracts columns of genes from supplementary tables. Genes are given as human symbols even where the study used another organism, and not in the table's order.

Column: main.nxml--Gene
Caption: SOD1, SOD2, CAT, Heme Oxygenase 1 (HO-1), and glyceraldehyde-3-phosphate dehydrogenase (GAPDH) are listed in **Table 3**  Gene-specific primers and GenBank numbers of chickensNrf2GPX-4SOD1SOD2CATHO-1GAPDH
Genes (5): CAT, GAPDH, HMOX1, SOD1, SOD2
